Paper: PMC10766025
Gene lists read by software from the paper's tables and supplementary files (Rummagene). Names were converted to human gene symbols, whatever the organism studied; row order is not kept.

Column: CJP2-10-e350-s003.xlsx-Table_S4-Unnamed_8; CJP2-10-e350-s003.xlsx-Table_S4-Unnamed_10
Caption: −0.828, in SCCs with KDM5D copy number loss (Figure 2E and supplementary material, Table **S4**)  Table S4. TSS‐level expression profiles of the lysine demethylases in tumors with and without KDM5D copy number loss  Click here for additional data file
Genes (15): KDM1A, KDM1B, KDM2A, KDM2B, KDM3A, KDM3B, KDM4A, KDM4B, KDM4C, KDM4D, KDM5A, KDM5B, KDM5C, KDM5D, KDM6A

Column: CJP2-10-e350-s001.xlsx-Table_S3-Unnamed_13; CJP2-10-e350-s001.xlsx-Table_S3-Unnamed_15
Caption: SCCs with and without KDM5D copy number loss (Figure 2A and supplementary material, Table **S3**)  Table S3. Differentially expressed TSSs between squamous cell carcinoma with and without KDM5D copy number loss  Click here for additional data file
Genes (141): ABCA7, ACAP1, ADA2, ADAMTS16, AIF1, ALOX5, AMPD3, ANKRD44, ANXA6, APBB1IP, ARHGAP15, ARHGAP25, ARHGAP27, ARHGAP30, ARHGAP9, ARHGDIB, ARHGEF10L, ARHGEF6, ARPC1B, C7, CALML5, CCDC69, CCDC86, CCM2, CCR2, CD200R1, CD209, CD302, CD4, CD40LG, CD5, CD74, CELF2, CENPA, CEP55, CFB, CHIT1, CIITA, CKB, CLEC10A, CLU, COL14A1, COL18A1, CREB3, CSF1R, CSF2RB, CTSO, CTSZ, CX3CR1, CYRIB, DDX3Y, DENND1C, DENND2D, DHRS2, DLG2, DOCK2, DOK2, DSCC1, E2F3, EVL, F13A1, FBRSL1, FCHO1, FGD4, FOLR2, GMFG, GPSM3, HCK, HLA-B, HLA-DMA, HLA-DMB, HLA-DOA, HLA-DRA, IL16, IL1R1, IL32, INPP5D, IRF8, ITGB6, JAK3, JAML, JCHAIN, KDM5D, KIF11, KLK7, KRTDAP, LAIR1, LAMA2, LAT2, LBH, LST1, LTB, MACF1, MRTFA, MT1G, MT1H, MUCL1, MYLK, MYO1F, NCF4, NETO2, NLGN4Y, NPW, NUF2, PAMR1, PIK3CD, PLD4, POU2F2, PTGDS, PTPN6, PTPN7, PTPRN2, RAET1L, RASSF4, RBM43, RIPOR2, S100B, SASH3, SELENOP, SERPINA1, SERPING1, SH2D3C, SH3PXD2A, SLC12A8, SNX20, SPIB, SPN, ST6GAL1, ST8SIA4, STING1, TBXAS1, TGM2, THEMIS2, TMEM176B, TMSB4Y, TSPAN6, UNC5C, UTY, WAS, WDFY4, ZEB2
